Paper: PMC7706137
Source: Rummagene, which extracts columns of genes from supplementary tables. Genes are given as human symbols even where the study used another organism, and not in the table's order.

Column: med-2020-0111.nxml--Upregulated_miRNAs
Caption: the highest degree of the first 25 nodes were obtained by the Degree algorithm (**Table 2**)  Hub genes in the PPI networksGeneTP53EP300MAPK8PTENHSPA8HSP90AA1POLR2AVEGFAHSPA4APPPOLR2HEEF2RPL23RPS9SRSF1SP1CUL3RPS15AITPKBRBBP4YY1SMAD2MMP2CXCR4PKM
Genes (25): ABL1 BTRC CBL CCT4 CD44 CDK2 CHEK1 CXCL12 E2F1 EEF1A1 GTF2F1 HSPA4 IGF1R IKBKG IRS1 NCOA3 PIK3R1 PLCG1 POLR2F RPL13A SMAD2 SOX9 VEGFA YWHAE YWHAZ

Column: med-2020-0111.nxml--Unnamed_2
Genes (25): APP CUL3 CXCR4 EEF2 EP300 HSP90AA1 HSPA4 HSPA8 ITPKB MAPK8 MMP2 PKM POLR2A POLR2H PTEN RBBP4 RPL23 RPS15A RPS9 SMAD2 SP1 SRSF1 TP53 VEGFA YY1
